Paper: PMC7680459
Source: Rummagene, which extracts columns of genes from supplementary tables. Genes are given as human symbols even where the study used another organism, and not in the table's order.

Column: 41419_2020_3210_MOESM9_ESM.xlsx-Supplementary_Table_1-Table_S1; 41419_2020_3210_MOESM10_ESM.xlsx-Supplementary_Table_2-Table_S2
Caption: the survival of PTEN-inactive TNBC cells were identified (Fig. 1B, C and Supplementary Tables **S1**)  Supplementary Table 1
Genes (44): ACBD6 ADSL ATP5F1C BANF1 CCT6A CHEK2 CLNS1A CNOT12 COPS3 CRABP2 DGKZ DONSON EFNA4 EIF2B5 FABP5 FANCL GFRA3 GRK6 IL27RA INCENP LRFN4 MRPL39 MT3 NCBP2 NDUFS8 PACSIN3 PCP4 PDE7A PIGA POLA2 PPAN PRPF18 RAC3 RFXANK RP9 SEPHS1 SH3GL3 SNRPC TIMELESS TRAP1 U2AF2 WBP11 WDHD1 ZNF408
